Paper: PMC12147586
Source: Rummagene, which extracts columns of genes from supplementary tables. Genes are given as human symbols even where the study used another organism, and not in the table's order.

Column: main.nxml-Table_1-Biomarker
Genes (8): IGFBP7, FGF23, ESM1, FABP3, BMP10, GDF15, IL6, DKK3
